Paper: PMC8436186
Gene lists read by software from the paper's tables and supplementary files (Rummagene). Names were converted to human gene symbols, whatever the organism studied; row order is not kept.

Column: supplementary_table_3.xlsx-S_Data_2_-_RNA_seq_gluc_metab-Gene
Caption: Supplementary Table 3
Genes (94): ADIPOQ ADPGK AKR1A1 AKT1 AKT2 ALDH5A1 APOD APOE APP ASIP ATG5 ATG7 BAD BDNF BRAT1 CD28 CPT1A DCN DCXR DIO2 DLK1 FABP5 FOXA2 G6PC1 GALM GCK GCKR GDF2 GDPGP1 GSK3A GSK3B HBEGF HDAC5 HECTD4 HK2 HRAS HTT IAPP IGF1R IGFBP1 IGFBP5 IL6 INPPL1 INS IRS1 IRS2 ITGB1 KCNJ11 LEP LEPR LRP5 MAPK14 MSTN MYC NGF NISCH NPY1R NR1H4 OAS1 OMA1 ONECUT1 PCK1 PDX1 PFKFB2 PGM1 PGM2 PIK3CA PIK3R1 PIM2 PKM PML PPARA PPARGC1A PRKAA1 PRKCB RETN SERP1 SLC2A1 SLC2A2 SLC2A8 SMARCB1 SOCS4 SORD SREBF1 TACR1 TCF7L2 TFAP2B TKTL1 TNF TPI1 TRPV1 USF1 WDTC1 ZBTB20

Column: supplementary_table_3.xlsx-S_Data_2_-_Adipocyte_different-Gene
Caption: Supplementary Table 3
Genes (311): A2M AAMDC ADGRF5 ADIG ADIPOQ ADM ADORA2B ADRB1 ADRB2 ADRB3 AKT1 AKT2 ALDH6A1 ALMS1 ALOXE3 ANGPTL8 AP1S2 ARID5B ARL4A ASXL1 ASXL2 ATAT1 ATF2 ATF3 ATF5 ATM AXIN1 BBS12 BMAL1 BMP2 BMP7 BMPR1A BNIP3 BSCL2 CARM1 CASR CAST CAVIN1 CBY1 CCAR1 CCDC3 CCDC85B CCND1 CCNY CEBPA CEBPB CEBPD CMKLR1 COPRS CPXM1 CREB1 CREB5 CREBL2 CTBP1 CTBP2 CTNNB1 CTNND1 DACT1 DDIT3 DKKL1 DLK1 DLK2 DNMT1 DYSF E2F1 EBF1 EBF2 EDN1 EGLN1 EGLN2 EGLN3 EGR2 EIF2AK3 ENPP1 EP300 ERO1A ESRRA FABP4 FAM120B FBXO9 FBXW7 FFAR2 FFAR4 FGF1 FGF10 FGF2 FN1 FNDC3B FOXA2 FOXA3 FOXC2 FOXO1 FRZB FYN GATA2 GATA3 GDF10 GDF3 GDF6 GHRL GLIS3 GNB3 GPC4 GPER1 GPS2 GPX1 GRK5 GSK3B HDAC1 HDAC3 HDAC6 HDAC9 HES1 HMGA2 HMOX1 HRAS HSD11B1 HTR2A ID2 ID4 IFI16 IFNG IFT88 IGF1 IKBKB IL11 IL1B IL6 INS INSIG1 INSR IRS1 IRS2 ITGA6 JAG1 JDP2 JUP KLF4 KLF5 LAMA4 LAMB3 LEP LGALS12 LGR4 LIF LMNA LMO3 LPIN1 LRG1 LRP5 LRP6 LRRC8C MAP3K12 MAPK14 MAPK8 MAPK9 MB MECOM MED1 MEDAG MEN1 METRNL METTL8 MEX3C MKRN1 MMP1 MMP11 MMP3 MRAP MRPS18B MRTFA MSTN MSX2 MYC NCOR2 NFATC1 NFATC4 NFE2L2 NIPBL NOC3L NOCT NOD1 NOTCH1 NPY NR1D1 NR1H4 NR3C2 NR4A1 NR4A2 NR4A3 NRG1 NRP1 NUCB2 NUDT7 OSBPL11 OSBPL8 PARP1 PARP2 PEG10 PER2 PEX11A PIAS1 PIK3R1 PLAC8 PLAUR PLCB1 PPARA PPARD PPARG PPARGC1A PRDM16 PRKG1 PRLH PSMB8 PTGDS PTGFR PTGR3 PTGS2 PTPRQ RARRES2 RETN RGS2 RNASEL RORA RORC RUNX1T1 RUNX2 SAV1 SCAND1 SCD SELENBP1 SEMA3A SENP2 SERPINF1 SFRP1 SFRP2 SH2B2 SH3PXD2B SIK3 SIRT1 SIRT2 SLC25A27 SLC2A4 SLC2A5 SMAD2 SMAD3 SMAD6 SMAD7 SMARCB1 SNAI1 SNAI2 SOCS1 SOCS7 SOD2 SORT1 SOX11 SOX8 SPP1 SREBF1 STAT5B STK3 STK4 SULT1E1 SYAP1 TAF7L TAF8 TBL1X TBL1XR1 TBX15 TCF7L2 TGFB1I1 TIMP1 TIMP3 TLCD3B TMEM120A TMEM120B TMEM64 TNF TNFSF12 TPH1 TRIB2 TRIB3 TRIO TRPM4 TYK2 UBE2O UCHL3 UCP1 VASP VDR VEGFA VGLL3 WDFY2 WIF1 WNT1 WNT10B WNT5A WNT5B WWTR1 XBP1 ZBTB16 ZBTB7A ZBTB7C ZC3H12A ZFP36 ZFP36L1 ZFP36L2 ZFPM1 ZFPM2 ZNF385A ZNF516

Column: supplementary_table_3.xlsx-S_Data_2_-_RNA_seq_mito-Gene
Caption: Supplementary Table 3
Genes (77): APP BCL2 CAT COX4I1 COX4I2 COX5A COX5B COX6A1 COX6A2 COX6B1 COX6B2 COX6C COX7A1 COX7A2 COX7B COX7B2 COX7C COX8A COX8C COXFA4 COXFA4L2 CYB5R3 FIS1 FURIN GPD2 GPX4 GPX7 GSR LRRK2 MAOA MAOB NDUFA1 NDUFA10 NDUFA12 NDUFA13 NDUFA2 NDUFA3 NDUFA5 NDUFA6 NDUFA7 NDUFA8 NDUFAB1 NDUFAF1 NDUFB10 NDUFB11 NDUFB2 NDUFB3 NDUFB4 NDUFB5 NDUFB6 NDUFB7 NDUFB8 NDUFB9 NDUFS1 NDUFS2 NDUFS3 NDUFS4 NDUFS5 NDUFS6 NDUFS7 NDUFS8 NDUFV1 NDUFV2 PINK1 SDHA SDHB SDHC SDHD TRAK1 UCP2 UQCR10 UQCR11 UQCRB UQCRC1 UQCRC2 UQCRFS1 UQCRH

Column: supplementary_table_3.xlsx-S_Data_2_-_RNA_seq_lipid_metab-Gene
Caption: Supplementary Table 3
Genes (2381): A2M A3GALT2 A4GALT AACS AADAC AATF ABAT ABCA1 ABCA12 ABCA2 ABCA3 ABCA4 ABCA5 ABCA7 ABCA8 ABCB1 ABCB10 ABCB11 ABCB4 ABCC1 ABCC10 ABCC2 ABCC3 ABCC4 ABCC6 ABCC8 ABCC9 ABCD1 ABCD2 ABCD3 ABCG1 ABCG2 ABCG4 ABCG5 ABCG8 ABHD12 ABHD3 ABHD4 ABHD5 ABHD6 ACAA1 ACAA2 ACACA ACACB ACAD10 ACAD11 ACAD9 ACADL ACADM ACADS ACADSB ACADVL ACAT1 ACAT2 ACBD3 ACBD5 ACBD6 ACE ACER2 ACER3 ACHE ACKR3 ACLY ACOT1 ACOT11 ACOT12 ACOT13 ACOT2 ACOT4 ACOT6 ACOT7 ACOT8 ACOT9 ACOX1 ACOX2 ACOX3 ACP2 ACP3 ACP6 ACSBG1 ACSBG2 ACSF2 ACSF3 ACSL1 ACSL3 ACSL4 ACSL5 ACSL6 ACSM1 ACSM3 ACSS1 ACSS2 ACSS3 ACVR1C ADA ADCY10 ADCY8 ADCYAP1R1 ADGRF5 ADH1C ADH4 ADH5 ADH7 ADIPOQ ADIPOR1 ADIPOR2 ADM ADORA1 ADORA2A ADORA2B ADORA3 ADRA1A ADRA1B ADRA2A ADRA2C ADRB1 ADRB2 ADRB3 AEBP1 AFAP1 AFP AGA AGER AGK AGMO AGPAT1 AGPAT2 AGPAT3 AGPAT4 AGPAT5 AGPS AGRN AGRP AGT AGTPBP1 AGTR1 AGTR2 AHR AHSG AIFM1 AKAP13 AKR1A1 AKR1B1 AKR1B10 AKR1D1 AKT1 AKT2 AKT3 ALAS1 ALB ALDH1A1 ALDH1A2 ALDH1A3 ALDH1L1 ALDH3A2 ALDH3B1 ALDH3B2 ALDH5A1 ALDH8A1 ALG1 ALG12 ALG14 ALG2 ALG3 ALG6 ALG8 ALG9 ALK ALKBH7 ALMS1 ALOX12 ALOX12B ALOX15 ALOX15B ALOX5 ALOX5AP ALOXE3 ALPI ALPP AMACR AMBP AMFR AMH AMPD2 ANG ANGPT1 ANGPT2 ANGPTL3 ANGPTL4 ANGPTL6 ANGPTL8 ANKRD1 ANKRD23 ANO6 ANPEP ANXA1 ANXA2 ANXA5 ANXA6 ANXA7 AOAH AOX1 AP1M2 AP2M1 AP3B1 AP3M2 APAF1 APBA1 APC APCS APEX1 APLN APLNR APLP2 APOA1 APOA2 APOA4 APOA5 APOB APOBEC1 APOBR APOC1 APOC2 APOC3 APOC4 APOD APOE APOF APOH APOM APP APPL1 AQP1 AQP3 AQP7 AQP8 AQP9 AR AREG ARF1 ARF3 ARF6 ARFRP1 ARHGDIA ARHGEF11 ARHGEF12 ARNT ARPC3 ARRB1 ARRB2 ARSA ARV1 ARX ASAH1 ASAH2 ASGR2 ASIP ASPA ASPG ASPNAT ATF1 ATF2 ATF3 ATF4 ATF6 ATG5 ATG7 ATM ATP11A ATP11B ATP11C ATP1A1 ATP1A2 ATP2A2 ATP5F1A ATP5F1B ATP5PF ATP7B ATP8A1 ATP8A2 ATP8B1 ATP8B3 ATXN2 AVPR1A AWAT2 AZGP1 B3GALNT1 B3GALT1 B3GALT2 B3GALT4 B3GNT5 B4GALNT1 B4GALT1 B4GALT2 B4GALT4 B4GALT6 BAAT BABAM2 BAG3 BAG4 BAG6 BAK1 BAX BBS10 BBS12 BBS4 BCAT2 BCL11B BCL2 BCL2L1 BCL6 BCO1 BCO2 BCR BDH1 BDH2 BDKRB1 BDKRB2 BDNF BGLAP BHLHE40 BHMT BID BMAL1 BMP15 BMP2 BMP4 BMP5 BMP6 BMP7 BMPR2 BMX BNIP3 BPI BPNT1 BRCA1 BRD2 BRD8 BRMS1 BSCL2 BSG BTC BTK BTN1A1 BUB1B C1QA C1QTNF1 C1QTNF2 C1QTNF3 C1QTNF9B C3 C3AR1 C5 C5AR1 C5AR2 CACFD1 CACNA1A CACNA1B CACNA1H CACNB4 CADM1 CALB1 CALCA CAMK2G CAMKK2 CAMP CANX CARM1 CARTPT CASP1 CASP2 CASP3 CASP8 CASP9 CASR CAT CAV1 CAV2 CAV3 CBL CBR1 CBR4 CCDC22 CCDC3 CCDC80 CCHCR1 CCK CCKBR CCL11 CCL19 CCL2 CCL22 CCL4 CCL5 CCNE1 CCNY CCR1 CCR2 CCR3 CD14 CD1D CD2 CD209 CD244 CD28 CD33 CD36 CD38 CD4 CD40 CD40LG CD44 CD47 CD48 CD55 CD59 CD5L CD7 CD74 CD79A CD79B CD82 CD83 CD9 CDC42 CDC50A CDC50B CDH5 CDIPT CDK2 CDK4 CDKN1A CDKN1B CDKN2C CDKN2D CDS1 CDS2 CEACAM1 CEBPA CEBPB CEBPD CEL CEP19 CEPT1 CERK CERKL CERS1 CERS2 CERS3 CERS4 CERS5 CERS6 CERT1 CES1 CES2 CES3 CFB CFD CFL1 CFP CFTR CH25H CHD9 CHGA CHKA CHKB CHMP1A CHPT1 CHRM1 CHRM2 CHRM3 CHRM4 CHRNA7 CHST10 CHST8 CIDEA CIDEB CIDEC CISD1 CITED2 CLCF1 CLCNKA CLDN7 CLEC11A CLEC7A CLIP1 CLN3 CLN6 CLN8 CLOCK CLPS CLTRN CLU CNBP CNEP1R1 CNKSR1 CNMD CNOT3 CNR1 CNR2 CNTF CNTFR COL14A1 COL18A1 COL4A3 COMMD1 COMMD9 COMT CORT COTL1 COX7A2 CP CPE CPM CPNE1 CPNE3 CPNE6 CPNE7 CPS1 CPT1A CPT1B CPT1C CPT2 CPTP CR2 CRABP1 CRABP2 CRAT CRBN CREB1 CREB3L3 CREBBP CREBL2 CREBZF CREM CRHR2 CRK CRKL CRLS1 CROT CRP CRTC2 CRTC3 CRY1 CRY2 CS CSF1 CSF1R CSF2 CSF2RB CSF3 CSNK1G2 CSNK2B CSPG4 CTBP2 CTDNEP1 CTF1 CTNNB1 CTSA CTSB CTSD CTSG CTSS CUBN CUX1 CX3CL1 CXCL10 CXCL12 CXCL14 CXCL16 CXCR1 CXCR2 CYB5A CYB5B CYB5R3 CYB5R4 CYBB CYCS CYGB CYP11A1 CYP17A1 CYP19A1 CYP1A1 CYP1A2 CYP1B1 CYP21A2 CYP24A1 CYP26A1 CYP26B1 CYP26C1 CYP27A1 CYP27B1 CYP2C18 CYP2C8 CYP2D6 CYP2E1 CYP2J2 CYP2R1 CYP2S1 CYP2U1 CYP39A1 CYP3A4 CYP3A5 CYP3A7 CYP46A1 CYP4A11 CYP4A22 CYP4B1 CYP4F11 CYP4F12 CYP4F2 CYP4F22 CYP4F3 CYP4F8 CYP4V2 CYP51A1 CYP7A1 CYP7B1 CYP8B1 CYSLTR1 DAB1 DAB2 DAB2IP DAGLA DAGLB DBH DBI DBP DDHD2 DDI2 DDIT4 DDX20 DDX25 DECR1 DECR2 DEGS1 DEGS2 DENND1A DGAT1 DGAT2 DGKA DGKB DGKD DGKE DGKG DGKH DGKI DGKK DGKQ DGKZ DHCR24 DHCR7 DHDDS DHH DHRS11 DHRS3 DHRS4 DHRS7B DHRS9 DIAPH1 DICER1 DIO1 DIO2 DISP3 DKK3 DLAT DLD DLG2 DLG4 DLK1 DNAJB1 DNAJC15 DNAJC7 DNM2 DOCK2 DOK1 DOLK DPAGT1 DPEP1 DPEP2 DPM1 DPM2 DPM3 DPP4 DPP7 DRD1 DRD4 DSP DUSP1 DYNC1H1 DYSF E2F1 E2F3 E4F1 EBF1 EBP ECHS1 ECI1 ECI2 EDF1 EDIL3 EDN1 EDN3 EDNRA EDNRB EEA1 EEF1A1 EEF1A2 EFNA2 EFNA5 EFR3A EFR3B EGF EGFR EGR1 EHD1 EHHADH EHMT2 EIF2AK3 EIF4EBP1 EIF4EBP2 EIF6 ELANE ELAVL1 ELL ELL2 ELMO1 ELOVL1 ELOVL2 ELOVL3 ELOVL4 ELOVL5 ELOVL6 ELOVL7 ENG ENHO ENO1 ENPP2 ENPP6 ENTPD1 ENTPD5 EP300 EPAS1 EPB41 EPHX1 EPHX2 EPM2A ERBB2 ERBB4 ERCC1 EREG ERFE ERLIN1 ERLIN2 ERN1 ESR1 ESR2 ESRRA ESRRG ETNK1 ETNK2 ETNPPL ETV1 EXTL1 EZH2 F10 F2 F2R F2RL1 F2RL3 F7 FA2H FAAH FABP1 FABP12 FABP2 FABP3 FABP4 FABP5 FABP7 FABP9 FADD FADS1 FADS2 FAF2 FAR1 FAR2 FAS FASLG FASN FAT1 FBXW7 FCER1A FCER1G FCGR1A FCGR2A FCGR2B FDFT1 FDPS FDX1 FDX2 FECH FES FFAR1 FFAR2 FFAR4 FGF1 FGF2 FGF21 FGF23 FGF4 FGF5 FGF6 FGF7 FGF9 FGFR1 FGFR2 FGFR3 FGFR4 FGL1 FGR FH FHL2 FIG4 FITM2 FKBP1A FKBP4 FKBP5 FLI1 FLOT1 FLOT2 FLT1 FLT3 FMO3 FMO5 FN1 FOS FOSB FOSL1 FOXA1 FOXA2 FOXL2 FOXO1 FOXO3 FOXO4 FPR1 FSHR FST FTL FTO FUCA1 FUT7 FXN FYN FZD4 G0S2 G6PC1 G6PC3 G6PD GABBR1 GAD1 GAL GAL3ST1 GALC GALNT3 GALR1 GALR2 GAPVD1 GAS6 GAS7 GATA4 GATA6 GATM GBA1 GBA2 GBGT1 GBP5 GC GCDH GCGR GCK GCKR GDE1 GDF15 GDF9 GDNF GDPD1 GDPD3 GFER GFPT1 GFRA2 GGPS1 GGT1 GGT5 GHR GHRHR GHRL GIPR GK GLA GLB1 GLIPR1 GLIS3 GLP1R GLTP GLYAT GM2A GNA11 GNA12 GNAI1 GNAI2 GNAI3 GNAO1 GNAS GNAT1 GNB3 GNE GNMT GNPAT GNRH1 GNRHR GOLM1 GOLPH3 GOT1 GOT2 GP1BB GP6 GPAA1 GPAM GPAT2 GPAT3 GPAT4 GPBAR1 GPC1 GPC2 GPC3 GPC4 GPC5 GPC6 GPCPD1 GPD1 GPD1L GPD2 GPER1 GPIHBP1 GPLD1 GPM6B GPR39 GPS2 GPSM1 GPT GPX1 GPX4 GRAMD1B GRB10 GRB14 GRB2 GREM2 GRHL1 GRIN2A GRINA GRK2 GRK4 GRK5 GRK6 GRM1 GRM3 GRM4 GRM7 GRM8 GRP GSK3A GSK3B GSN GSTK1 GSTM4 GSTP1 GTF2IRD1 GUCY2C GULP1 GZMB H2AZ1 H6PD HACD2 HACD3 HACD4 HACL1 HADH HADHA HADHB HAO1 HAO2 HBP1 HCAR1 HCAR2 HCK HDAC3 HDAC6 HDC HELZ2 HEXA HEXB HGF HIF1A HIF1AN HILPDA HINT1 HINT2 HIP1 HIP1R HLF HMGA1 HMGA2 HMGCL HMGCLL1 HMGCR HMGCS1 HMGCS2 HMGN1 HMOX1 HMOX2 HNF1A HNF1B HNF4A HNRNPAB HOMER2 HOXA10 HOXA5 HP HPGD HPGDS HPN HPX HRAS HRH1 HRH3 HS6ST1 HSD11B1 HSD11B2 HSD17B1 HSD17B10 HSD17B11 HSD17B12 HSD17B13 HSD17B14 HSD17B2 HSD17B3 HSD17B4 HSD17B6 HSD17B7 HSD17B8 HSD3B1 HSD3B2 HSD3B7 HSP90AB1 HSPA1L HSPA5 HSPA8 HSPG2 HTR1B HTR2A HTR2B HTR6 HTT HYCC1 IAPP ICAM1 ICMT ID2 IDE IDH1 IDI1 IDUA IFNG IFNGR1 IFRD1 IGF1 IGF1R IGF2 IGF2BP2 IGF2R IGFBP2 IGFBP4 IGFBP7 IGHMBP2 IKBKB IKBKE IL10 IL13 IL15 IL15RA IL16 IL17RA IL18 IL18BP IL18R1 IL18RAP IL1A IL1B IL1R1 IL1R2 IL1RN IL2 IL21R IL25 IL27 IL33 IL4R IL5 IL6 IL6ST IL7 IMMT IMPA1 INHA INHBA INPP4A INPP4B INPP5B INPP5D INPP5E INPP5F INPP5J INPP5K INPPL1 INS INSIG1 INSIG2 INSR INSRR IP6K1 IP6K2 IP6K3 IRAK1 IRF2 IRF8 IRS1 IRS2 ISX ITGA1 ITGA3 ITGA6 ITGAL ITGAV ITGB1 ITGB2 ITGB3 ITGB8 ITPRID2 JAK2 JAZF1 JMJD7-PLA2G4B JUN KAT5 KCNA6 KCNE3 KCNJ5 KCNK3 KCNMA1 KCNN4 KCP KDM1A KDM3A KDM5B KDM5C KDR KDSR KIF13B KIF20B KISS1R KIT KITLG KL KLB KLF11 KLF15 KLF2 KLF5 KMT2A KMT2C KMT2D KNG1 KPNA1 KPNB1 KRAS KSR2 LACTB LALBA LAMP1 LAMP2 LAMTOR1 LARGE1 LATS2 LBP LBR LCAT LCK LCLAT1 LCN12 LCN2 LDLR LDLRAP1 LEP LEPR LGALS1 LGALS12 LGALS13 LGALS2 LGALS3 LGALS4 LGALS8 LGMN LGR4 LGR5 LHCGR LHX9 LIF LILRB4 LIMA1 LIMK1 LIPA LIPC LIPE LIPF LIPG LIPH LIPT1 LMF1 LMNA LNPEP LONP2 LPAR1 LPAR3 LPCAT1 LPCAT2 LPCAT3 LPCAT4 LPGAT1 LPIN1 LPIN2 LPIN3 LPL LRAT LRP1 LRP10 LRP1B LRP2 LRP5 LRP8 LRPAP1 LRPPRC LRRC8C LSR LSS LTA4H LTC4S LTF LY96 LYN LYPLA2 LYST M6PR MACROH2A1 MAF1 MAFF MAG MALRD1 MAN2B1 MAOA MAP2K1 MAP2K3 MAP2K4 MAP2K6 MAP3K1 MAP3K14 MAP3K5 MAP3K8 MAP4 MAP4K4 MAP7 MAPK1 MAPK10 MAPK12 MAPK13 MAPK14 MAPK3 MAPK7 MAPK8 MAPK9 MAPKAPK2 MAPT MARCKS MARCO MARK2 MAS1 MAT1A MB MBL2 MBOAT7 MBP MBTPS1 MBTPS2 MC2R MC5R MCAT MCHR1 MDH1 MDH2 ME1 ME2 ME3 MECP2 MECR MED1 MED13 MEDAG MEN1 MERTK MEST MET MFGE8 MFSD2A MFSD2B MGAT2 MGAT3 MGAT4A MGLL MGST2 MGST3 MID1IP1 MIF MITF MKNK1 MLXIPL MLYCD MMP12 MMP2 MMP3 MMP7 MMP8 MMP9 MOG MOGAT1 MOGAT2 MPC1 MPDU1 MPG MPO MPP1 MRAS MRC1 MRE11 MS4A1 MS4A2 MSMO1 MSN MSR1 MSTN MT-CYB MT-ND1 MTARC2 MTHFR MTM1 MTMR1 MTMR12 MTMR14 MTMR2 MTMR3 MTMR4 MTMR6 MTMR7 MTMR9 MTOR MTTP MVD MVK MX1 MYC MYD88 MYH9 MYLIP MYO5A MYOD1 MZB1 NAA40 NAAA NAGLU NAGS NAMPT NAPEPLD NCAM1 NCEH1 NCF1 NCOA1 NCOA2 NCOA3 NCOA4 NCOA5 NCOA6 NCOR1 NCOR2 NCS1 NDST3 NDUFB4 NDUFS6 NEDD4L NEIL1 NEO1 NEU1 NEU2 NEU3 NEUROG3 NF2 NFATC2 NFE2L2 NFIL3 NFKB1 NFKBIA NFYA NFYB NFYC NGF NGFR NHERF1 NHERF2 NKX2-3 NMB NME4 NOCT NOD2 NONO NOS1 NOS2 NOS3 NOX1 NOX4 NPAS2 NPC1 NPC1L1 NPC2 NPHP3 NPPC NPR1 NPY NPY1R NPY2R NQO1 NR0B1 NR0B2 NR1D1 NR1D2 NR1H2 NR1H3 NR1H4 NR1I2 NR1I3 NR2C2 NR2F1 NR2F2 NR3C1 NR3C2 NR4A1 NR4A2 NR4A3 NR5A1 NR5A2 NRAS NRBF2 NRF1 NRG1 NRG4 NRIP1 NSDHL NSMAF NSUN2 NT5C2 NTF3 NTN1 NTRK1 NTRK2 NTS NTSR2 NUAK2 NUCB2 NUDT19 NUDT7 NUS1 NXNL1 NXPH4 OBP2B OCRL ODC1 OGA OGDH OLAH OLR1 OMA1 ONECUT1 OPA1 OPA3 OPN1LW OPN1SW OPRK1 OPRL1 ORAI1 ORM1 ORM2 ORMDL1 ORMDL2 ORMDL3 OSBP OSBP2 OSBPL11 OSBPL1A OSBPL2 OSBPL3 OSBPL5 OSBPL6 OSBPL8 OSBPL9 OSM OSMR OSTM1 OXCT1 OXSM P2RX1 P2RX2 P2RX4 P2RX7 P2RY12 P2RY13 P2RY2 PACSIN1 PACSIN2 PAFAH1B1 PAFAH1B2 PAFAH1B3 PAFAH2 PAK1 PAK2 PAM PANK1 PANK2 PAPPA PARD3 PARK7 PARP1 PARPBP PASK PCCA PCCB PCK1 PCK2 PCOLCE2 PCSK9 PCTP PCYT1A PCYT1B PCYT2 PDCD6IP PDE10A PDE3A PDE3B PDE5A PDE8A PDE8B PDGFA PDGFB PDGFRA PDGFRB PDHA1 PDHB PDIA3 PDK1 PDK2 PDK4 PDPN PDSS1 PDSS2 PDZK1 PEBP1 PECR PEMT PER2 PEX11A PEX11B PEX13 PEX2 PEX5 PEX5L PEX7 PFKFB1 PFKFB2 PFKFB3 PGAP1 PGD PGF PGR PGRMC1 PGS1 PHB1 PHEX PHGDH PHKA1 PHOSPHO1 PHYH PI4K2A PI4K2B PI4KA PI4KB PIAS1 PIAS4 PICK1 PIGA PIGB PIGC PIGF PIGG PIGK PIGL PIGM PIGO PIGP PIGQ PIGU PIGV PIGY PIK3C2A PIK3C2B PIK3C3 PIK3CA PIK3CB PIK3CD PIK3CG PIK3R1 PIK3R2 PIK3R5 PIKFYVE PIN1 PIP4K2A PIP4K2B PIP4K2C PIP4P1 PIP4P2 PIP5K1A PIP5K1B PIP5K1C PIP5KL1 PISD PITPNA PITPNB PITPNM1 PITPNM2 PITPNM3 PKLR PKM PKP2 PLA1A PLA2G10 PLA2G12A PLA2G12B PLA2G15 PLA2G1B PLA2G2C PLA2G2D PLA2G2E PLA2G3 PLA2G4A PLA2G4B PLA2G4C PLA2G4D PLA2G4E PLA2G4F PLA2G5 PLA2G6 PLA2G7 PLA2R1 PLAA PLAAT1 PLAAT3 PLAGL2 PLAT PLAU PLB1 PLBD1 PLCB1 PLCB2 PLCB4 PLCD1 PLCD4 PLCE1 PLCG1 PLCG2 PLCH2 PLCL1 PLCL2 PLCZ1 PLD1 PLD2 PLD6 PLEK PLEKHA1 PLEKHA2 PLEKHA3 PLEKHA4 PLEKHA8 PLG PLIN1 PLIN2 PLIN3 PLIN5 PLP1 PLPP1 PLPP2 PLPP3 PLPP5 PLPP6 PLPPR4 PLSCR1 PLSCR3 PLTP PLVAP PML PMP2 PMP22 PMVK PNLIP PNLIPRP2 PNOC PNPLA2 PNPLA3 PNPLA5 PNPLA6 PNPLA7 PNPLA8 POLD1 POLG POMC PON1 PON2 PON3 POR PPARA PPARD PPARG PPARGC1A PPARGC1B PPAT PPBP PPIF PPM1L PPP1R3C PPP1R3G PPP2R5A PPP3CA PPP4R3B PPP5C PPT1 PPT2 PRDX2 PRDX3 PRDX4 PRDX6 PRELID3A PRF1 PRG2 PRKAA1 PRKAA2 PRKAB1 PRKAB2 PRKACA PRKAG2 PRKAG3 PRKAR2B PRKCA PRKCB PRKCD PRKCE PRKCG PRKCI PRKCQ PRKCZ PRKD1 PRKD2 PRKD3 PRKDC PRKG1 PRKG2 PRKN PRLH PRLR PRNP PROKR2 PROX1 PRPF19 PRTN3 PSAP PSEN1 PSEN2 PTAFR PTCH1 PTDSS1 PTDSS2 PTEN PTGDR PTGDR2 PTGDS PTGER2 PTGER3 PTGER4 PTGES PTGES2 PTGES3 PTGFR PTGFRN PTGIR PTGIS PTGR1 PTGR2 PTGS1 PTGS2 PTH1R PTHLH PTK2 PTK2B PTPN1 PTPN11 PTPN13 PTPN2 PTPN6 PTPRC PTPRN PTPRN2 PTPRQ PTTG1 PTX3 PVALB PYCARD PYURF QKI QRFP QRFPR RAB11A RAB14 RAB22A RAB27A RAB27B RAB35 RAB4A RAB5A RAB7A RAB9A RABGEF1 RAC1 RAI1 RALA RALY RAMP2 RAN RAPGEF3 RAPH1 RARA RARB RARG RARRES2 RASGRF1 RASGRP2 RASGRP4 RB1 RBL1 RBMS1 RBP1 RBP2 RBP4 RBP7 RCN3 RDH10 RDH11 RDH12 RDH14 RDH16 RDH5 RELA RELB RELN REN RENBP REST RET RETN RETSAT RGCC RGL1 RGN RGS16 RGS2 RGS3 RGS4 RHEB RHO RHOA RHOQ RICTOR RILP RLBP1 RLN1 ROCK1 ROCK2 RORA RORC RPS6KA3 RPS6KB1 RPS6KB2 RPTOR RRAD RTN4 RTN4R RUFY1 RUNX1 RUNX2 RXRA RXRB RXRG S100A10 S100A8 S100A9 S1PR1 S1PR2 S1PR3 SAA1 SAA2-SAA4 SACM1L SAFB SAMD8 SAP18 SAR1A SAT1 SBF1 SC5D SCAP SCARB1 SCARB2 SCD SCG5 SCHIP1 SCIMP SCLY SCNN1A SCNN1B SCP2 SCT SCTR SDC1 SDC2 SDC3 SDC4 SDHA SDHB SEC13 SEC14L2 SEC16B SEC24A SEL1L SELENOI SELENOP SELP SEMA3A SERINC1 SERINC2 SERINC3 SERINC5 SERPINA1 SERPINA12 SERPINA6 SERPINC1 SERPINE1 SERPINE2 SERPINF1 SERPING1 SERTAD2 SESN2 SET SFN SFTPA1 SFTPA2 SGK1 SGMS1 SGMS2 SGPL1 SGPP1 SGPP2 SH2D2A SH3BP5 SH3GLB1 SH3KBP1 SH3YL1 SHBG SHOX2 SHTN1 SIAH2 SIDT2 SIGIRR SIGLEC7 SIGLEC9 SIGMAR1 SIK3 SIN3A SIN3B SIRT1 SIRT2 SIRT3 SIRT4 SIRT5 SIRT6 SLA SLC10A1 SLC10A2 SLC12A1 SLC12A2 SLC13A3 SLC13A5 SLC16A1 SLC16A11 SLC16A2 SLC18A2 SLC1A1 SLC1A2 SLC1A3 SLC22A1 SLC22A2 SLC22A4 SLC22A5 SLC22A7 SLC22A8 SLC23A2 SLC25A1 SLC25A13 SLC25A17 SLC26A3 SLC27A1 SLC27A2 SLC27A3 SLC27A4 SLC27A5 SLC27A6 SLC2A1 SLC2A2 SLC2A4 SLC2A8 SLC34A1 SLC34A2 SLC35A2 SLC35C1 SLC36A1 SLC36A2 SLC37A4 SLC38A2 SLC3A2 SLC40A1 SLC44A1 SLC44A2 SLC44A3 SLC44A4 SLC44A5 SLC45A3 SLC4A4 SLC4A5 SLC51A SLC5A10 SLC5A3 SLC6A1 SLC6A13 SLC6A4 SLC6A6 SLC7A10 SLC9A3 SLC9A6 SLCO1A2 SLCO1B1 SLCO1B3 SLCO1C1 SLCO2A1 SLCO2B1 SLCO3A1 SLCO6A1 SLPI SLURP1 SMAD2 SMAD3 SMAD4 SMARCD3 SMG1 SMPD1 SMPD2 SMPD3 SMPD4 SNCA SNCAIP SNCG SNRK SNTA1 SNTB1 SOAT1 SOAT2 SOCS1 SOCS3 SOD1 SOD2 SORBS1 SORL1 SORT1 SOST SOX10 SOX17 SP1 SPHK1 SPHK2 SPI1 SPP1 SPRED2 SPTLC1 SPTLC2 SPTLC3 SPTSSA SPTSSB SQLE SRC SRD5A1 SRD5A2 SRD5A3 SREBF1 SREBF2 SRGAP3 SRSF2 SSPN SSTR2 ST3GAL2 ST3GAL4 ST3GAL5 ST3GAL6 ST6GALNAC1 ST6GALNAC3 ST6GALNAC4 ST6GALNAC5 ST6GALNAC6 ST8SIA1 ST8SIA2 ST8SIA3 ST8SIA4 ST8SIA5 ST8SIA6 STAR STARD10 STARD3 STARD4 STARD5 STARD7 STAT3 STAT5A STAT5B STAT6 STC1 STEAP4 STIM1 STIP1 STK11 STK25 STK39 STMN1 STOML2 STRA6 STX12 STX1A SUCLA2 SUCLG1 SUCLG2 SULT1A1 SULT1A2 SULT1E1 SULT2A1 SULT2B1 SUMF1 SURF1 SYK SYN1 SYN2 SYN3 SYNJ1 SYNJ2 TAC1 TAC3 TACR1 TAF10 TARDBP TAS1R3 TBC1D4 TBL1X TBL1XR1 TBL2 TBX21 TBXA2R TBXAS1 TCF7L2 TECR TEF TEK TERF2IP TERT TEX101 TFAM TFAP2B TFCP2L1 TFE3 TFPI TG TGFA TGFB3 TGFBR2 TGIF1 TGM1 TGM2 TGS1 TH THADA THBD THBS1 THEM4 THEM5 THRA THRB THRSP THY1 TIAM2 TIMM50 TIMP1 TIPARP TIPE3 TIRAP TJP2 TK2 TLCD3B TLR1 TLR2 TLR3 TLR4 TLR5 TLR6 TM6SF2 TM7SF2 TMEM135 TMEM150A TMEM97 TNC TNF TNFRSF12A TNFRSF1A TNFRSF1B TNFRSF21 TNFSF10 TNFSF12 TNIK TNXB TOR2A TP53 TP63 TP73 TPP1 TPRA1 TPTE2 TRA2B TRAF3 TRAF6 TRAPPC11 TRIAP1 TRIB1 TRIB3 TRPC1 TRPC4 TRPM4 TRPV1 TRPV2 TSC1 TSC2 TSC22D3 TSHR TSLP TSPO TSPYL5 TTC39B TTC7B TTPA TTR TWIST1 TXLNA TXN TXN2 TXNIP TXNRD1 TYK2 TYROBP TYSND1 UACA UBE2I UBIAD1 UBL5 UBR1 UCHL3 UCN2 UCP1 UCP2 UCP3 UGCG UGT1A1 UGT1A3 UGT1A4 UGT8 UHMK1 UNC5B UPF2 USF1 USF2 USH2A USP7 UTP14C UTRN VAC14 VAMP3 VAMP7 VAPA VAPB VASP VAV2 VAV3 VCAM1 VDR VEGFA VEGFB VEGFC VHL VIM VIP VIPR1 VLDLR VNN1 VPS13A VPS4B VSNL1 VSTM2A VTN VWF WAS WASHC5 WDTC1 WNK4 WNT1 WNT10B WNT3 WNT4 WNT5A WRN WWOX XBP1 XDH XKR8 XPA XPC YBX1 YWHAG YWHAH YY1 ZBTB16 ZBTB20 ZBTB21 ZBTB7A ZC3H12A ZFHX3 ZFP69 ZFYVE1 ZMPSTE24 ZNF202 ZPR1

Column: supplementary_table_3.xlsx-S_Data_2_-_FFA_metabolism-Gene
Caption: Supplementary Table 3
Genes (727): A3GALT2 AACS ABAT ABCA1 ABCA12 ABCA2 ABCA4 ABCA5 ABCA7 ABCA8 ABCB1 ABCB11 ABCB4 ABCC1 ABCC10 ABCC2 ABCC3 ABCC4 ABCC6 ABCD1 ABCD2 ABCD3 ABCG1 ABCG2 ABCG4 ABCG5 ABCG8 ACAA1 ACAA2 ACACA ACACB ACAD9 ACADL ACADSB ACADVL ACAT1 ACBD3 ACBD5 ACBD6 ACLY ACOT1 ACOT11 ACOT12 ACOT13 ACOT2 ACOT4 ACOT6 ACOT7 ACOT8 ACOT9 ACOX1 ACSBG1 ACSBG2 ACSF2 ACSF3 ACSL1 ACSL3 ACSL4 ACSL5 ACSL6 ACSM1 ACSM3 ACSS1 ACSS2 ADA ADIPOQ ADIPOR1 ADIPOR2 ADORA2A AEBP1 AGER AGT AKAP13 AKR1B1 ALB ALDH5A1 ALKBH7 ALOX12 ALOX12B ALOX15 ALOX15B ALOX5 ALOX5AP ANGPTL3 ANKRD23 ANXA1 ANXA6 AOAH APCS APLN APOA1 APOA2 APOA4 APOA5 APOB APOBEC1 APOC1 APOC2 APOC3 APOC4 APOE APOF APOH APOM APP AQP8 AQP9 AREG ARHGEF11 ARHGEF12 ARNT ARSA ARV1 ASAH1 ASAH2 ATP11A ATP11B ATP11C ATP5PF ATP8A1 ATP8A2 ATP8B1 ATP8B3 AVPR1A AWAT2 B3GALT1 B3GALT2 B3GALT4 B4GALNT1 B4GALT1 B4GALT6 BAAT BDNF BMP2 BMP6 BRCA1 BTC C1QTNF3 C5 C5AR1 CADM1 CALB1 CAMK2G CAMP CANX CASP1 CASR CAV1 CAV2 CBR4 CCL11 CCL2 CCL5 CCR2 CCR3 CD14 CD209 CD36 CD4 CD40 CD40LG CD7 CD74 CD82 CD83 CD9 CDC42 CDC50A CDC50B CEACAM1 CEBPB CEL CERK CERT1 CES1 CES2 CFTR CHKA CLEC7A CLU CNR1 CNTF CNTFR COTL1 CPT1A CPT1B CPT2 CRAT CROT CS CSF1 CSF2 CTNNB1 CTSS CXCL12 CYP1A1 CYP1A2 CYP1B1 CYP27A1 CYP2C18 CYP2C8 CYP2D6 CYP2E1 CYP2J2 CYP3A4 CYP46A1 CYP4A11 CYP4A22 CYP4F11 CYP4F12 CYP4F2 CYP4F22 CYP4F3 CYP4F8 CYP7A1 DAB1 DBI DBP DECR1 DECR2 DEGS1 DGAT1 DLAT DLD DPEP1 ECI2 EDN1 EDNRA EDNRB EGF EGFR EGR1 EHHADH EIF2AK3 EIF6 ELAVL1 ELOVL1 ELOVL2 ELOVL3 ELOVL4 ELOVL5 ELOVL6 ELOVL7 ENTPD1 EPHX1 EPHX2 ERBB2 ERBB4 EREG ERFE ERLIN1 ERLIN2 ESR2 F2 F2RL1 FA2H FAAH FABP1 FABP2 FABP3 FABP4 FABP5 FABP7 FADD FADS1 FADS2 FAR1 FAR2 FAS FASN FCER1A FCER1G FCGR1A FCGR2A FCGR2B FDX1 FFAR4 FGF2 FGFR3 FGR FH FN1 FOXA1 FOXO3 FPR1 FYN GAD1 GAL3ST1 GBA1 GC GCDH GDF15 GGT1 GGT5 GHR GHRL GIPR GLYAT GM2A GNRH1 GOT2 GPAM GPAT4 GPC1 GPS2 GPX4 GRB14 GSN GSTM4 HACD2 HACD3 HACD4 HAO2 HBP1 HCAR2 HGF HIF1A HLF HMGCL HMOX1 HMOX2 HNF1A HNF4A HOXA10 HPGD HPGDS HRAS HRH1 HSD17B4 HSD17B8 HSPA8 HTR2A HTR2B HTT IFNG IGF1 IGF2 IGFBP7 IL10 IL13 IL15 IL16 IL18 IL18RAP IL1A IL1B IL1R2 IL1RN IL2 IL27 IL33 IL5 IL6 INS INSIG1 INSIG2 IRAK1 ITGA3 ITGAV ITGB3 JAK2 KCNN4 KIT KITLG KLF11 KLF5 KNG1 LAMTOR1 LARGE1 LBP LCAT LCN12 LDLR LEP LEPR LIF LIMK1 LIPA LIPC LIPE LIPF LIPG LPGAT1 LPIN1 LPL LRAT LRP1 LRP10 LSS LTA4H LTC4S LTF LYN MAP2K1 MAP2K3 MAP2K4 MAP3K1 MAP3K14 MAP3K5 MAP3K8 MAPK1 MAPK10 MAPK14 MAPK3 MAPK8 MAPK9 MAPKAPK2 MBTPS1 MCAT MDH1 MDH2 ME1 ME2 ME3 MECR MFSD2A MFSD2B MGLL MGST2 MGST3 MID1IP1 MIF MITF MKNK1 MLXIPL MLYCD MMP12 MMP3 MMP7 MPO MS4A1 MSMO1 MSN MSR1 MTOR MTTP MYC MYD88 MYO5A NAPEPLD NCAM1 NCEH1 NCF1 NDUFS6 NEU3 NFATC2 NFKB1 NFKBIA NGF NHERF1 NHERF2 NME4 NOS2 NPC1 NPC1L1 NPC2 NQO1 NR1H2 NR1H3 NR1H4 NRG1 NTN1 NTRK2 NUDT19 NUDT7 OGDH OLAH OLR1 OPRL1 ORAI1 OSBP OSBPL1A OSBPL2 OSBPL5 OSBPL8 OSM OXSM P2RX7 P2RY12 PAM PANK2 PAPPA PARK7 PARP1 PCCA PCCB PCOLCE2 PCTP PCYT1A PDHA1 PDHB PDK4 PDPN PEMT PER2 PEX2 PEX5 PHGDH PIAS1 PIK3CB PITPNA PITPNB PITPNM1 PKM PLA1A PLA2G10 PLA2G15 PLA2G1B PLA2G2D PLA2G3 PLA2G4A PLA2G4F PLA2G5 PLA2G6 PLAA PLAAT1 PLD2 PLEKHA8 PLG PLIN2 PLP1 PLSCR1 PLTP PML PMP2 PNOC PNPLA3 PNPLA8 PON1 POR PPARA PPARD PPARG PPARGC1A PPT1 PPT2 PRDX6 PRELID3A PRKAA2 PRKAB2 PRKAG2 PRKAR2B PRKCA PRKCD PRKCI PRKD1 PRKN PRNP PSAP PTAFR PTCH1 PTGDS PTGER2 PTGES PTGES2 PTGES3 PTGIS PTGR1 PTGR2 PTGS1 PTGS2 PTK2B PVALB QKI RAC1 RARB RASGRP2 RASGRP4 RBP4 RELA RELB RELN RGN RHOA RTN4 RUNX1 RXRA RXRB S100A8 S100A9 S1PR1 S1PR2 S1PR3 SAA1 SAR1A SC5D SCAP SCARB1 SCARB2 SCD SCP2 SDHA SDHB SEC13 SEMA3A SERPINA6 SERPINC1 SGMS1 SGMS2 SGPL1 SGPP1 SHBG SIGIRR SIGLEC7 SIGLEC9 SIRT1 SLC10A1 SLC10A2 SLC13A3 SLC13A5 SLC16A1 SLC1A1 SLC1A3 SLC22A2 SLC22A5 SLC22A8 SLC25A1 SLC25A13 SLC25A17 SLC27A1 SLC27A2 SLC27A3 SLC27A4 SLC27A5 SLC27A6 SLC2A4 SLC35A2 SLC36A1 SLC36A2 SLC38A2 SLC45A3 SLC51A SLC6A1 SLC6A13 SLCO1A2 SLCO1B1 SLCO1B3 SLCO1C1 SLCO2A1 SLCO3A1 SLCO6A1 SMAD3 SMPD1 SMPD2 SNCA SNTB1 SOAT1 SOAT2 SOCS1 SOCS3 SOD1 SP1 SPHK1 SPHK2 SPTLC1 SPTLC2 SREBF1 SSPN ST3GAL5 ST6GALNAC1 ST6GALNAC5 ST6GALNAC6 ST8SIA1 ST8SIA2 ST8SIA3 ST8SIA4 ST8SIA5 ST8SIA6 STAR STARD3 STARD4 STARD5 STAT3 STAT5A STAT5B STIM1 STRA6 STX12 STX1A SUCLA2 SUCLG1 SUCLG2 SYK TAC1 TACR1 TBXA2R TBXAS1 TECR TEF TERT TGFA TGFBR2 THEM4 THEM5 THRSP TIPE3 TJP2 TLR2 TLR3 TLR4 TNF TNFRSF1A TNFSF10 TNXB TP53 TRIAP1 TRIB3 TSPO TTC39B TXN UCP1 UCP3 UGCG UGT8 VAMP7 VEGFA VIM VLDLR VNN1 VPS4B VTN VWF WDTC1 WNT1 WNT5A XBP1 ZNF202
